Gene lists read by software from the paper's tables and supplementary files (Rummagene). Names were converted to human gene symbols, whatever the organism studied; row order is not kept.

Genes (9): TTR, DIO2, TRHR, SERPINA7, TPO, DIO1, DIO3, SLC5A5, TSHR
Column: toxics-13-00799.nxml-Table_1-MIE

Paper: PMC12474327
